Paper: PMC9256319
Source: Rummagene, which extracts columns of genes from supplementary tables. Genes are given as human symbols even where the study used another organism, and not in the table's order.

Column: CMMM2022-5220403.nxml--Gene_ID
Caption: top 10 DEGs were selected using functional clustering analysis. The results were illustrated in **Table 2**  Information of the top 10 DEGsJUNSTAT1Bcl2MMP9TLR2JAK2CD14CDK1STAT3CD19
Genes (10): BCL2, CD14, CD19, CDK1, JAK2, JUN, MMP9, STAT1, STAT3, TLR2

Column: CMMM2022-5220403.nxml--Gene
Caption: top 10 DEGs were selected using functional clustering analysis. The results were illustrated in **Table 2**  Information of the top 10 DEGsJUNSTAT1Bcl2MMP9TLR2JAK2CD14CDK1STAT3CD19
Genes (9): CD14, CD19, CDK1, JAK2, JUN, MMP9, STAT1, STAT3, TLR2
